Paper: PMC9307386
Source: Rummagene, which extracts columns of genes from supplementary tables. Genes are given as human symbols even where the study used another organism, and not in the table's order.

Column: PLD3-6-e424-s002.xlsx-Table_S5-Table_S5_Motif_of_the_identified_R2R3-TwMYB_genes
Caption: proportion of N is greater than 10% and low‐quality reads, as shown in Table **S1**  Table S1. The quality data of transcriptome sequence. Table S2. Differentially expressed genes of TwMYBs and terpenoid biosynthetic pathway genes with induction by MeJA. Table S3. Details of the identified TwMYB genes. Table S4. The number of intron‐exon of identified TwMYB genes. Table S5. Motif of the identified R2R3‐TwMYB genes. Table S6. Cis‐elements of the TwMYB genes. Table S7. Details information of the segmental gene pairs. Table S8. Orthologous relationships between Tripterygium wilfordii and other seven plant species. Table S9. Pearson correlation coefficient between TwMYBs and terpenoid biosynthesis pathway genes  Click here for additional data file
Genes (15): RPS17, RPS19, RPS5, RPS29, RPS26, RPS21, RPS18, RPS25, RPS28, RPS15, RPS16, RPS20, RPS23, RPS13, RPS27
